Paper: PMC13135230
Source: Rummagene, which extracts columns of genes from supplementary tables. Genes are given as human symbols even where the study used another organism, and not in the table's order.

Column: v1.xml-Table_1-Unnamed_0
Genes (5): BTK, ERBB2, BLK, MAP2K5, JAK3
